Paper: PMC2922934
Source: Rummagene, which extracts columns of genes from supplementary tables. Genes are given as human symbols even where the study used another organism, and not in the table's order.

Column: nihms-159832.nxml--Gene
Caption: family members between the two cell lines based on pathway analysis (Figure 1b and **Table 1**)  Genes overexpressed in mutant cellsIGFBP3IGFBP5IRS1IRS2JAK2STAT1FOS
Genes (5): STAT1, IRS1, JAK2, FOS, IRS2
